Source: Rummagene, which extracts columns of genes from supplementary tables. Genes are given as human symbols even where the study used another organism, and not in the table's order.

Genes (40): BCL6, CCL2, CCR7, CCR8, CD163, CD19, CD2, CD3D, CD3E, CD68, CD79A, CD86, CD8A, CD8B, CTLA4, FOXP3, GATA3, GZMB, HLA-DPB1, HLA-DQB1, HLA-DRA, IL10, IL13, IL17A, IRF5, KIR2DL1, KIR2DL3, KIR2DL4, KIR2DS4, KIR3DL1, KIR3DL2, KIR3DL3, LAG3, MS4A4A, STAT1, STAT3, STAT4, STAT5B, STAT6, VSIG4
Column: fgene-13-899384.nxml--Gene_markers
Caption: gene signatures of monocytes, M1 macrophages, dendritic cells, Th1 cells, Th2 cells, and Tregs (**Table 4**)  The correlations between TK1 and gene markers of immune cells in PCa and normal cells by TIMERCD8ACD8BCD3DCD3ECD2CD19CD79ACD86CD115(CSF1R)CCL2CD68IL10INOS(NOS2)IRF5COX2(PTGS2)CD163VSIG4MS4A4ACD66b (CEACAM8)CD11b (ITGAM)CCR7KIR2DL1KIR2DL3KIR2DL4KIR3DL1KIR3DL2KIR3DL3KIR2DS4HLA-DPB1HLA-DQB1HLA-DRABDCA-1(CD1C)BDCA-4(NRP1)CD11cT-bet (TBX21)STAT4STAT1IFN-γ(IFNG)TNF-α(TNF)GATA3STAT6IL13BCL6STAT3IL17AFOXP3CCR8STAT5BTGFβ(TGFB1)PD-1(PDCD1)CTLA4LAG3TIM3(HAVCR2)GZMB

Paper: PMC9403003
